Paper: PMC6063912
Gene lists read by software from the paper's tables and supplementary files (Rummagene). Names were converted to human gene symbols, whatever the organism studied; row order is not kept.

Column: 41598_2018_29815_MOESM1_ESM.docx-8-Network_Object_name
Caption: the small intestine (SI) and colon did not change significantly during CR (Supplementary Fig. S2C,**D**)  Supplementary tables
Genes (50): ARHGAP24, TWIST2, NR1H4, PPARA, STAT2, IRF2, KAT2B, NFYA, IRF1, BMAL1, USF2, STAT3, EGR1, CD74, POU2F2, ETV4, IFNAR2, CD36, FOXO3, LY96, STAT6, BHLHA15, USF1, OAS1, JUN, DNMT3A, IRF9, FOXO1, ISG15, IRF8, NCOR1, IRF7, HIF1A, RARA, RXRA, PPARG, RORA, CLOCK, KLF15, SUPT4H1, CREB3L3, NR0B2, NR1I2, TLR2, EP300, HDAC3, SPI1, SP1, IRF3, STAT1

Column: 41598_2018_29815_MOESM1_ESM.docx-9-Network_Object_name
Caption: the small intestine (SI) and colon did not change significantly during CR (Supplementary Fig. S2C,**D**)  Supplementary tables
Genes (28): PPARG, APOB, FOXO3, BMAL1, RORA, NFYA, BHLHA15, PROX1, NCOR1, RARA, ARHGAP24, EGR1, USF2, NR2C2, SP3, SP1, TWIST2, CLOCK, KLF15, PPARA, NR1I2, HIF1A, NR0B2, FOXO1, JUN, BACH1, RXRA, USF1

Column: 41598_2018_29815_MOESM1_ESM.docx-10-Network_Object_name
Caption: the small intestine (SI) and colon did not change significantly during CR (Supplementary Fig. S2C,**D**)  Supplementary tables
Genes (36): PARP14, TLR2, SPI1, IRF4, IFIT3, IFIT2, WNT3, STAT3, IRF8, FOXP3, CCR3, STAT2, IRF9, IL4, LY96, DTX3L, IFNGR1, NKRF, IRF2, BIRC3, CD74, IL7, IFNAR2, IRF1, ISG15, EGR1, OAS1, STAT6, IRF7, CEACAM1, IFIT1, STAT1, GBP1, BAP1, EP300, IRF3

Column: 41598_2018_29815_MOESM1_ESM.docx-11-From_targeting_gene
Caption: the small intestine (SI) and colon did not change significantly during CR (Supplementary Fig. S2C,**D**)  Supplementary tables
Genes (37): ACTA1, DTX3L, SGK1, TLR1, OAS1, LY86, KLF15, BACE2, IRF9, TGM2, PARP14, PPARA, NFIL3, IFIT3, STAT2, PVR, ZBP1, PEBP1, NQO1, CD36, STAT1, RRM2, CIRBP, VLDLR, WRN, CRY2, BMAL1, SPATS2L, LY96, ELF3, CIITA, IRF1, ZHX2, USP18, DHX58, ZBTB16, PER1

Column: 41598_2018_29815_MOESM1_ESM.docx-11-To_targeted_gene
Caption: the small intestine (SI) and colon did not change significantly during CR (Supplementary Fig. S2C,**D**)  Supplementary tables
Genes (65): FCER2, XAF1, CXCL9, IFIT3, MTHFD1L, NFIL3, VLDLR, SLC16A9, CPOX, CD96, STAT2, LY96, LY6E, IRF1, IRF9, IFIT2, SP100, PER1, ABCA1, BMAL1, DTX3L, BCL11A, OAS2, MX1, CD36, OAS1, MBL2, BNIP3, RIPK3, ANGPTL4, LAMC2, ZBTB16, MAOB, SGK1, KLF15, USP18, PPARA, TLR4, NDRG1, CIART, PTK6, HLA-DRA, NQO1, GBP1, CRY2, MAVS, LBH, PSMB9, HLA-DMA, PPT1, DUOX2, SLC9A3, SCD, GAS2L3, TFF1, STAT1, ACSL3, IFIT1, PDGFC, CYP2B6, ADGRL2, TRIM5, PDK4, FZD7, CIITA
